Paper: PMC11148772
Source: Rummagene, which extracts columns of genes from supplementary tables. Genes are given as human symbols even where the study used another organism, and not in the table's order.

Column: mmc3.xlsx-Results_table-Supplementary_Table_1_-_TNBC_Shotgun_Proteomics_Dataset_SU056
Genes (1135): NDRG1, RHOA, FSCN1, PAIP1, EIF4A1, CRIP2, OGDH, SRSF1, PPAN, TARDBP, VIM, CRABP2, THRAP3, PARP1, KPNB1, RPLP0, CCT8, XPO1, AP2A2, BAG6, CAP1, ATP5PD, EIF4H, SF3A1, S100A4, HMGN4, ADRM1, SLC3A2, NCBP2, SAR1A, RPL17, ILF2, DDX18, LUC7L2, BLVRB, CIRBP, CCT6A, PDXK, MATR3, LMAN2, RAB7A, RPS9, TWF2, MFF, CIDEB, TARS1, GTF2I, CCT5, TPD52L2, OSTC, PRPF40A, ARHGAP1, CSTB, STAT3, LDHA, HSPH1, RNPEP, SAE1, ALDH1B1, PRDX3, RPL9, VAMP8, EIF2S2, NARS1, RPL23, SRRM2, SRP9, MYH9, PCBP2, ERO1A, PDCD6IP, PNP, SF3A3, ACAT2, G6PD, RUSF1, ACTN1, DYRK1A, TMX1, UBAP2L, SCD, NMT1, LMNB1, SEC61B, CTPS1, PSMD10, GPS1, UBE2L3, RPL30, DNM1L, MIF, MDH1, HARS1, FH, ATP5PB, DDX6, RBM28, SRI, EIF3B, BUB3, APMAP, RANGAP1, NDUFA13, PAICS, VASP, SRRT, SRP54, VARS1, EWSR1, CPSF6, BPNT2, DLST, COPG1, SRM, NSUN2, NDUFA5, HMGB2, ANP32A, NUTF2, NIBAN2, NXF1, EIF3F, STRAP, ARF4, RPS5, RUVBL1, UQCRFS1, HMOX2, PPP1CA, FARSB, GEMIN4, ATAD3A, PEBP1, GLRX, SF1, TBCA, HNRNPF, ARF5, NDUFB5, PDIA3, YWHAB, RPL8, PKM, PSMG1, IPO7, RPA1, TLN2, NONO, UQCRH, RPL15, HSPA9, LIMA1, PCIF1, PAK2, SRRM1, RPS6, SLC25A6, PSMC5, SLC25A11, ADH5, CAPN2, FLNB, RPL29, TMSB10, RPL34, CDC37, HSP90AB1, S100A6, PFN2, BTF3L4, G3BP2, TTLL12, CANX, FASN, RTCB, RPS27, ALDH3A2, PRDX4, LSM7, EIF3H, RPL28, PSMA7, FABP5, MCM7, CAPZA1, SF3B1, SLC25A3, RACK1, PSME2, RPL36A, RPN2, DBI, RPS23, SSRP1, LSM8, PCNP, HMGA2, DDX3X, IPO9, ZC3H4, FEN1, DDX1, AKR1B1, PAFAH1B3, SUPT16H, PRKCSH, SDF4, CHMP4B, SUN1, H1-4, ATXN2L, CCAR1, ARL1, RPS26, MYO1C, KYNU, ZNF185, NUCKS1, ELOB, HNRNPK, RPS16, LRRC59, PSMC1, CS, SLC25A5, CSE1L, PPIF, RBM14, ABRACL, UBE2N, TFRC, SYNCRIP, S100A10, FAU, DNAJA2, COTL1, TMED10, CTSB, TRMT112, APEX1, COPB1, MRC1, CLTC, TRMT6, S100A9, PRPSAP1, HPCAL1, RPL7, SNRNP70, CTTN, SARNP, PTBP1, VDAC1, RBBP7, ACLY, IMMT, PCNA, PSMD14, TUBB8, TRAP1, UBE2I, PFN1, GSTO1, PSMD7, COX5A, EIF5, MVP, PMPCA, LRPPRC, PRDX1, ANXA3, PABPC4, HSP90AA1, MAP4, PUF60, CFL1, RTRAF, SDHA, EIF2A, PDAP1, USP5, EIF3A, PRDX2, RPL18A, GPR108, GPATCH8, SERPINH1, RPL4, PRDX6, IMPDH2, SPCS2, SNU13, UBR4, ACTL6A, ACTR2, SEC61G, NAP1L1, RPS18, DPP3, CIAPIN1, HNRNPDL, SEC61A1, ARPP19, LBR, OLA1, USP7, FTSJ3, TECR, FAF2, ECHS1, LGALS3, MRTO4, PRKCI, RANBP1, LMNA, PREP, COPB2, ACTR3, HNRNPC, FASTKD4, LTA4H, FKBP1A, ANXA1, PWP2, DSP, SRPRB, RPL32, CAPG, SERPINB5, PGK1, ARCN1, PRPF19, EMD, PAPOLB, GRPEL1, RAB1A, RPL13, PDLIM5, MSH2, DNAJB1, PSMB2, ARF1, SEPTIN9, RBM8A, RPL27A, RPL10A, MROH2A, LMNB2, IRAK2, LIG1, SNRPE, TPM4, PSMF1, NASP, BID, SERBP1, COPZ1, ETHE1, NEDD8, PPA1, SRP19, HNRNPA3, RFC5, PGK2, SND1, PRMT1, S100A8, SHROOM2, CLINT1, MCM6, FUS, CAND1, HNRNPUL1, TUFM, RBM39, PHB2, DAP, VDAC2, RBMX, SNRPB2, AK3, NAXE, ITGAE, TKT, ATP1B1, ARHGDIB, SNRPC, TMPO, XPO5, EIF4A3, SLC7A5, RPL13A, COX4I1, MYH14, RPS19, HBS1L, YWHAE, JPT2, ANXA5, TXNRD1, PSMD8, PSPC1, TTLL11, FBL, RAN, CD44, TACO1, KIF5B, RPL24, ATP5ME, CCT4, PSMA2, STT3A, PA2G4, DNAJC8, EIF4B, SF3B3, CCDC124, RAB2A, ATP1B3, LSM12, CSRP1, NOP58, ACO1, PSMD12, FANCD2, DYNLL1, RPS7, CTNND1, PCBP1, PSMA6, PARK7, GDI1, TSN, ANXA4, B2M, RPS21, CAV1, DDX42, EIF3E, KTN1, H1-3, ACTR1A, BLVRA, ITPA, AIFM1, DDX21, RPS13, AHCYL1, YBX1, PCLO, SPTAN1, CDV3, HNRNPH1, PRMT5, UQCRC1, S100A14, DLAT, DHX15, SUGP2, CD2AP, ASPH, RPLP2, HNRNPM, PSMD13, RPL35, PSMA5, SLIRP, ANXA6, MYOF, KPNA2, VBP1, SSBP1, ARPC2, UBTF, HNRNPA1, P4HA2, RPS12, PYCR1, TXN, LDHB, GDI2, AKR1C2, HMGB3, EGFR, CAT, PDIA6, SSR4, SDCBP, NUMA1, RCC1, HM13, ARPC5L, ITGB4, ABHD10, TXNDC5, S100A7, SOD1, MRPL12, CALU, H1-5, CD99, TUBA4A, BARX1, ARHGDIA, SLC25A13, PDIA4, ATP1A1, ACADVL, EBNA1BP2, SRP14, PRRC1, TUBA1C, H1-2, ARFGAP2, ERP29, BASP1, GARS1, ALDOA, TRIP6, HINT2, ADSL, SRSF2, DPYSL2, TUBB6, PLP2, H3-3A, ARF6, TMSB4X, RPS14, LARS1, HMGN1, ANXA7, RBM3, MAPRE1, SPR, XRCC6, PLS3, AKR1A1, DSTN, PGLS, ATP5F1C, PSMD4, PSMC3, VPS35, BZW1, ACTG1, IFI16, PSMA3, BOLA2, DHX9, DSG2, HMGB1, LYPLA2, CNN2, LSM4, RPL23A, PGD, MYH10, DYNC1H1, ABI1, BSG, GSTP1, TPR, MT2A, NUCB1, TIAL1, ISG15, WDR1, SLC39A7, THBS1, CAPNS1, XRCC5, NPEPPS, HSPA4, NDUFAB1, MDH2, DHX36, IARS2, HMGA1, AIMP2, SFPQ, UROD, GSR, NUCB2, RSU1, EIF3D, SLC16A3, EIF3G, TPM1, EIF3K, ARPC4, SRP72, RRS1, PHPT1, TPI1, ILF3, AK1, GNE, RBM27, JPT1, RPL3, H4C1, SRSF7, MSN, PSMD2, SH3BGRL3, SQSTM1, EEF2, IDH1, GSN, C19orf33, HK1, NME2, GGCT, HNRNPH3, FKBP2, NOLC1, STIP1, PABPC1, REXO2, GLRX3, LGALS3BP, RPS3A, CAPRIN1, NPC2, HNRNPA2B1, NUDC, HSPD1, AGFG1, GART, AARS1, FLNA, RPS4X, PGRMC1, PRDX5, EPHX1, STMN2, JUP, VCP, PGAM1, SOD2, EEF1B2, ZMPSTE24, TMED2, PFKL, HSD17B12, NPM1, AIMP1, SH3KBP1, SEPTIN10, RPL36, SSR1, EIF5A, ERH, ATXN10, RPL19, PRKDC, HNRNPAB, RPS25, HYOU1, COPG2, NIPSNAP2, YWHAZ, NQO1, SFN, ATIC, SCP2, VTA1, MKI67, RPL18, FKBP4, NACA, GOT2, CASP14, STT3B, NCBP1, EZR, UBA1, ANP32B, PFKP, FLNC, GSPT1, YWHAH, ALDH7A1, CCT2, CAPZB, NUP205, ANXA2, BPNT1, SUMF2, PON2, GLUD1, PYGB, SYPL1, RRP9, U2AF2, CYB5R3, AHNAK2, TOP1, GMFB, TIPRL, RPL6, SEPTIN7, EIF3L, ICAM1, KHDRBS1, ALDH18A1, TGM2, RPN1, APRT, LSM14A, MPHOSPH10, SET, ETFA, FNTA, TSLIG3B, GOT1, EIF2S1, TOMM40, TOP2A, PSMB1, TPT1, GNL3, DEK, STOML2, RPL38, NAA50, RPS29, VAPA, CLIC4, CEP170, LASP1, TPD52, PSMD6, RPS11, RPLP1, HSPE1, COX6A1, PFDN2, SHMT2, MEAK7, IGF2BP2, SUB1, HDAC2, HUWE1, GANAB, DPYSL5, S100A2, UQCRC2, BRIX1, VMA12, PHF6, FLOT1, MTAP, CAVIN1, PDHA1, CMPK1, HNRNPD, UGP2, COX6B1, EPRS1, PEX14, ATP5PF, PPA2, TCP1, PPP1CB, ETF1, REEP5, PPIB, TPM3, PPP2R1A, ASNS, RAVER1, NDUFV1, SRSF9, NDUFS1, CALR, GPI, S100A13, COPA, RBM42, GARNL3, EMP3, SEPTIN2, MYL6, GMPS, TCOF1, ATP5F1D, RPSA, CCT3, G3BP1, CYCS, CLTA, PPP1R14B, TUBA1B, KRT18, TMCO1, PSMB6, EIF4G2, SLC1A5, PTRH2, ATP5F1A, ANP32E, AP1G1, RUVBL2, GLO1, SERPINB1, TNPO3, RPS15, OTUB1, HSD17B10, S100A16, H1-0, CLUH, ALDH1A3, HSPA5, BTF3, CTSD, SEC31A, AHNAK, KARS1, GNB2, SRP68, DYNC1I2, SRSF4, VAPB, DARS1, TALDO1, SSB, DDOST, PPP1CC, EEF1D, GNAI2, FAM120A, CNDP2, NHERF1, NAPA, SBDS, GRSF1, RPS28, PSMD1, HSPB1, PIN1, GALE, CTNNB1, RPS3, RAB14, OXSR1, CAST, RDX, CCDC6, HPRT1, PTGES3, XRN2, RPL11, PEPD, AK2, RPS27A, PTMA, DIAPH1, ATP5F1B, SNRNP200, CBR1, EIF6, ITGB1, WARS1, CD59, KPNA3, RAD23B, RER1, FKBP3, ENOPH1, CYB5B, KHSRP, C1QBP, SCOC, GPD2, CDK1, NSFL1C, IPO5, NOP16, SLC38A2, DBN1, PSMB5, PRCP, CORO1B, RPL7A, MSH6, API5, COX5B, COPE, ARPC3, ACAT1, CKAP4, TBCE, DDX46, CNN3, UAP1, CSNK2B, RPL12, EFTUD2, LANCL2, RBM15, HADH, ATAD1, TAF15, DDB1, LGALS1, PHB1, RPL10, DDX39B, STON2, MACROH2A1, MAT2A, LAP3, HNRNPU, FUBP1, LSM3, RPL14, PRPF38B, GINS4, PEA15, HSP90B1, PSMD11, MTA2, CACYBP, ANXA11, TRA2B, ESD, HADHA, SLC2A1, DCTPP1, SRSF3, ARPC1B, PAFAH1B2, ANPEP, PHGDH, NT5C2, NFKB1, USP14, SPTBN1, SFXN1, BCAP31, OAT, RSL1D1, HDGF, P4HB, TAGLN2, NME1, GRHPR, CBX3, TRIM28, ATP6V0C, ATP5MG, RPS17, MAP4K4, TUBB3, RPL21, ARPC5, SLK, MTPN, ACO2, CUTA, BZW2, CDC42, MTHFD1, VCL, PLIN3, PSME1, EIF5B, GCN1, TMEM165, PPIA, PAFAH1B1, MRM3, PSMC2, ETFB, TLN1, PSMA1, S100A11, HEBP1, CBX1, EHD1, DLD, DRG2, CD9, ACOT7, HNRNPA0, HNRNPUL2, RPS24, SEC24B, SF3B2, ATP2A2, RPL35A, FKBP5, PRPF8, EIF4G1, ZNF512, VRK1, RPL5, KATNAL2, ATL3, ALYREF, MRPL3, GAPDH, ANXA8, PKP2, RPL22, DDX5, ELAVL1, YARS1, RPS20, PDCD5, ATP5PO, HSPA8, PSAT1, NOP56, PSAP, RPL26, CALD1, CNPY2, PRPF31, MYO1B, ALDH9A1, ENO1, DDX39A, DNPH1, NSDHL, YKT6, FXR1, CTNNA1, HADHB, ABCE1, SNRPA1, CARHSP1, RAB5C, DNAJA1, EIF3I, WDR33, HNRNPR, RTN4, NUCLEOLIN, RARS1, CCT7, TOMM70, YWHAG, RALY, PSMA4, NT5E, CHORDC1, CLTB, MCM4, PTRH1, AHCY, RPS8, STMN1, RRBP1, ITGA3, SNRPD2, ASS1, FDPS, ABCF1, DECR1, IARS1, ACTN4, TRIP10, TUBB4B, NRDC, TBCB, ALDOC, THOP1, ANK2, HIBADH, RCN1, KDM2A, AK4, HDLBP, NUDT2, EEF1G, TM9SF2, PSMB4, MCM3, PSMD3, RPS15A, RAC1, SMS, RPL27, PDLIM1, TCEA1, RCC2, IQGAP1, RNH1, NCLN, GAR1, NAMPT, RPS2, ACTBL2, CACNA1H, TUBB, PSMD5, CORO1C, PLEC, AHSA1, SERPINB6, RBBP4, PLAA, MARCKS, RPS10, BANF1, SAP18, KIFBP, H3C15, PRPSAP2, DKC1, CYRIB, MCTS1, HMGN2, HEXB, CLIC1, HINT1, CPNE3, HCFC1, PSMC4, PFDN5, HNRNPL, H3C1, BCCIP, PSME3, YWHAQ, POR, ERAP1, TBXT, RPL31, ADSS2

Column: mmc5.xlsx-Results_table-Supplementary_Table_3_-_Summary_of_CETSA_MDA-MB-231_SU056
Genes (1152): ANXA1, NME1, SNW1, DEK, SRRM2, ALDH18A1, SET, PHACTR2, BTF3L4, IDI1, PRKCSH, S100A16, PRRC1, RPS16, DHX15, LRRC47, SNX12, ERO1A, RPL29, SERBP1, CTTN, PSMB9, PDIA3, PSAP, CKAP4, TXNL1, PSMC4, DBI, RPS13, DSTN, PYCR1, PPP6C, RSU1, PPP3CA, UBQLN1, HSPA4, NIBAN2, NUCLEOLIN, PSMD7, PGK1, CCNA2, COPA, RHOC, FN3KRP, SQSTM1, RPS12, PXN, LONP1, EIF2B3, ABHD10, CCT7, NMT1, RPL35, S100A11, LASP1, UAP1, ALDH9A1, HEXB, SRP19, TRMT1, GART, PPM1G, RUVBL2, TRAFD1, H1-0, CWC15, SRP9, COPS8, MAGED2, LUC7L2, PROSER2, CNN3, PAK2, YWHAZ, UBE2I, ARPC3, GSS, ESD, BAG2, HSP90AA1, SEPHS1, CAVIN1, COA4, GFUS, EZR, GBP1, RPL15, BUB3, SF3A1, OLA1, HDGF, ECI1, DARS1, C11orf98, PGLS, GDI2, PSMD12, YWHAH, AHSA1, GRN, CCT6A, TMOD3, CLIC1, CS, TXNDC17, DDX5, TPR, PSMA2, MRPL12, NUCB2, ACAA2, IPO5, UBA1, YBX1, C1QBP, EIF3K, PSME2, HK1, RTRAF, OGFR, RPS9, TBCB, RRM2, PRKDC, PSMD1, TMPO, RPS27, PPAT, MAPK14, CD59, DLST, PSMB7, PRDX1, MIF, PRPSAP2, EIF5B, DCK, PSMC3, LMO7, P4HB, CYCS, DPP3, TUBB, PRKAR1A, PRPS1, PGM1, PLS3, COPS7B, CNBP, NAGK, ACADVL, DLAT, SNRNP70, SRI, RAB8A, SERPINB9, XRCC6, CFL2, USP5, GIPC1, ACOT7, ANP32B, RBBP5, OAT, NUP37, PFN1, WARS1, HNRNPR, ARPC5, SRM, TNPO3, CTSA, ZNRD2, FKBP3, FAM107B, PPIF, TPM3, VAT1, AARS1, RPL14, RPS6, ILF3, GFPT1, RPL24, EXOSC6, EIF4B, RPSA, IARS1, NUCKS1, BCCIP, PSMD11, CSRP2, S100A4, TRIM25, GNS, PTPN11, EIF3F, BOLA2, TWF1, ITGB1, CNPY2, TUBB4B, TARS1, HSPH1, RBM8A, HMGA1, BTF3, ARFGAP1, HYOU1, PDHB, BCAP31, CLTA, CBX3, PAFAH1B1, ACTN4, IPO9, SND1, KRT18, NCKAP1, PAICS, LYAR, CLINT1, ILF2, XPNPEP1, RPS21, SEC13, MCM2, SRP54, EIF3A, PSMC5, HNRNPA2B1, NAMPT, APEH, NPLOC4, BPNT1, PLBD2, RPL27A, H1-4, RGS16, ITPA, PSMD5, PPP6R3, ZYX, PFDN4, DCTN1, DECR1, PSMG2, APEX1, PDIA4, RPS3, RPL17, NIF3L1, CALR, HARS1, RPL32, RPLP0, CARS1, GCSH, LMNB2, LSM5, HMGN1, CORO1C, AIMP1, KARS1, NUCB1, PFDN6, JPT1, VPS29, NAA50, APRT, PTGES3, GSR, EXOSC7, GMFB, ANXA3, RPL18, NUDCD2, DNAJB1, CCDC50, LAP3, DNM1L, RPS18, NDRG1, EIF6, COPS5, PPME1, RPS19, TPI1, KPNA2, PPP1CC, RPL21, FLNA, FARSA, NUTF2, UBAP2L, PDXK, HNRNPU, GRHPR, HLA-A, PDLIM7, NAA15, ELOB, HNRNPA3, C19orf33, PPP5C, CTH, DDB1, RPL31, NPEPPS, HSPB1, HSD17B10, CD44, TAGLN2, DNASE2, CRYZ, CDK2, QDPR, PUF60, CCT2, RPL35A, SF3A2, EIF4A1, IRF2BP2, EML4, XPO5, EIF3L, SRXN1, RPL6, CAPN2, TJP2, METAP2, DCTN2, CUL4B, HNRNPH1, THRAP3, RAD23B, DLD, PLIN3, HNRNPC, KLC1, JPT2, HCFC1, EIF3M, ADSL, RPL7, EIF5, AK2, NEDD8, FUS, BID, ATP5IF1, CKAP5, IDH3A, HMGB3, EIF2B2, MTHFD1, NDUFAB1, MANF, PSME1, RPL30, IGBP1, SMS, PPIB, RRBP1, CIAO2B, MARCKSL1, VARS1, CNN2, STMN1, RPL27, UBE2C, EIF4E, LPP, CALU, AK1, TPD52, ABCF1, CTNNA1, API5, ACIN1, EHD1, SERPINB1, CACYBP, LDHB, SRSF3, SEC23B, MCCC2, RANBP3, RPL8, TRAPPC3, COPG1, RPS11, PSMB8, SEPTIN10, GAPDH, COPE, EIF2A, RPL11, LGALS1, NAP1L4, PFDN2, DBNL, GLB1, RPL23A, RPS3A, SLTM, ANXA5, EIF2S3, ACTN1, CRELD2, RDX, PAFAH1B3, MVP, TWF2, CDK1, UGDH, SRP14, PPP1R12A, NT5C2, BCAT1, RTCB, SNRNP200, RANBP1, CNOT12, RBBP7, ARPC1A, MT2A, PCK2, PCNP, DDX39A, PSAT1, PSMD13, NHLRC2, IMPDH2, RAB5C, SWAP70, HSP90AB1, MDH2, CNDP2, ETFA, HSPA4L, CSNK2B, FBP1, TPM4, ACTR2, CTPS1, AP1G1, CDKN2AIP, EIF4A2, SDHA, PPP1R18, UBE2K, FAM120A, RSL1D1, PSMB10, TFG, PTRHD1, BLVRB, RGS10, CAND1, NUDT5, ANXA11, GMPR, RPS25, RPL23, EIF5A, NOLC1, ERAP1, PSMA3, KIF5B, NPC2, IDH1, CPNE1, RBBP4, PSME3IP1, EEF1D, CLTC, PYGL, RPL7A, TPM1, PLP2, DDAH2, PPP1R14B, CDC37, THUMPD1, LDHA, RUVBL1, GARS1, YWHAE, CTSC, TALDO1, DDX1, GSTP1, U2AF2, DTYMK, RPS24, IQGAP1, MYO6, PABPC1, H1-10, TGM2, ARHGDIA, SERPINH1, GMPS, OTUB1, UROD, FKBP1A, SRRM1, SNX6, LSM3, GCDH, VPS35, CALD1, PSMB3, DYNC1H1, DNMT1, DUT, COTL1, LAGE3, AP2M1, CARHSP1, RPLP2, TMSB10, CD2AP, DCTPP1, ACO1, MAPRE1, XRN2, DTNBP1, RPS15, TNPO1, EHBP1L1, PTMA, USO1, CLIC6, DRG1, G6PD, ENO2, CPOX, ACTR1A, EEF1G, PDCD5, CSDE1, PPP1R2, ANP32E, MCM6, YWHAG, RPL36, MFAP1, RPL34, S100A13, RAB1B, MYH10, DDX39B, PSMD14, TRIR, DPYSL2, CCT4, TXN, TUBB6, CAPN1, PTBP1, NAA10, SNRPF, CLPP, RPL22, CNPY3, TK1, ATP6V1A, SRP68, TKT, DTD1, KHDRBS1, THOP1, SF1, UCHL3, PRMT3, GOT1, EIF3G, BAG3, MYH9, UBA3, SMC1A, IRGQ, RPS26, SMC2, PDLIM1, DNAJA1, ECHS1, S100A6, HNRNPM, DDX6, PSMA7, USP14, CPNE3, CFDP1, MAP4, SPTAN1, FLNC, HMGB2, SNRPD3, DPP9, PEPD, COPS4, MARCKS, ERP29, DYNC1LI1, RPL4, DCPS, PRDX2, YAP1, PBDC1, SAE1, DENR, CHORDC1, ZRANB2, TIMM9, PPP1CA, PSMC2, PSPC1, GLO1, MYL6, EIF3B, IPO7, EIF2S2, PRPF19, EIF4G1, SSBP1, RPL10, RPL37A, ACOT13, TES, RPL13A, G3BP1, XRCC5, PHPT1, TAF15, GLRX, CDV3, PDIA6, COPB2, EIF4H, EFTUD2, LMNA, TPP2, MCM7, PRMT5, ENSA, HADH, PPP2CA, NIT2, CCDC86, HNRNPAB, TUBA1C, RTN4, ETHE1, RAB14, ACAT1, CCAR1, PRDX4, YARS1, DIABLO, MCM4, NAXE, NSFL1C, FASN, DHX9, GLTP, HNRNPF, CAD, SEPTIN7, HSPA8, RPL3, RPS8, SKP1, DIAPH1, ARL3, PPA1, PEA15, ARPC1B, P4HA1, LYPLA1, HGS, PSMD2, ARHGDIB, CKS1B, PEBP1, CALM3, MRE11, ADRM1, ZC3H4, IMPA1, ERP44, CTSB, SEPTIN9, EXOSC4, TXLNA, PDE1C, EIF3I, VIM, UBAP2, UBE2L3, UMPS, HDLBP, VCL, KPNB1, SPAG9, GPI, AASDHPPT, RPL5, RHOA, RPS23, GPX1, STIP1, RNH1, PITPNB, TRIM28, CCN1, EDF1, LGALS3, ARPC2, PFDN1, YWHAQ, PGAM1, TXNDC12, FKBP4, PNP, PPIL1, PDE12, LSM8, TBC1D4, SARNP, H4C1, FDPS, PITHD1, CSRP1, GMPR2, FERMT2, PALM2AKAP2, RACK1, RPS14, HUWE1, FAHD1, ARPC4, HEXIM1, G3BP2, ADK, PSMB2, CCDC124, LZIC, ATP6V1B2, DNPH1, PPIA, CPSF6, BABAM1, RCN1, PRPSAP1, ALDH7A1, PCYT2, RFC5, EIF4A3, GLRX3, PTPA, CTSD, DYNLL2, ARF5, ACAT2, SFN, LSM2, PRRC2A, CMPK1, AHNAK, MCM5, COPS3, LSM12, FUBP1, HMGN4, EPRS1, PCNA, FKBP2, PGM2, HINT2, SFPQ, HMGN2, PRRC2C, HNRNPA1, CALB2, PSMB5, RAB1A, DRAP1, SF3B3, GGCT, EWSR1, CHMP4A, XPO1, SHMT2, EEA1, ABHD14B, EIF3D, CAPRIN1, NAP1L1, GMNN, SBDS, ARF4, FARSB, HPRT1, TPT1, PAWR, SOD2, EIF3E, ALDOA, BOD1L1, ATP5F1B, CAVIN3, TUBAL3, REXO2, PLEC, TRIP10, GCN1, SOD1, EIF3H, GSTM3, ATP5F1A, ETF1, FADD, PPP2R1A, HSPE1, SPR, STRAP, SUMO3, DLGAP4, TCOF1, RPS5, LRRFIP1, PA2G4, RPS28, DYNC1I2, TPD52L2, DDX46, CBR3, TUFM, SCRN1, ZNF185, IVD, LARS1, PSMD8, ACTR3, ACTR1B, RPS17, RPL37, BAX, PDCD6IP, ANXA6, EXOSC9, PFKM, ANXA4, S100A10, HSPA9, RPS10, PPA2, PSMD6, UBE2N, PSMC1, TTC1, RPL10A, HNRNPK, RPS27A, ARPP19, SNRPA1, FEN1, NANS, RPS15A, SEPTIN2, DNAJC9, CST3, RPS7, PIN4, CTSZ, MAPK1, RPL38, GSTO1, ADH5, RECQL, GSTZ1, MAN2B1, SF3B1, ATXN2L, UFC1, YBX3, EEF2, PSMD9, LSM7, BASP1, ACY1, TBCA, SMC3, CAST, PCBP2, RPL13, ARCN1, EHD4, NHP2, RAC1, NME2, PDAP1, H1-2, SH3BGRL3, RRM1, IARS2, PRDX3, GTF2F1, ADSS2, NRBP1, EFHD2, PRKAR2A, GLUD1, ALDH16A1, CIAO1, PRMT1, LANCL2, SNRPD2, RAB7A, FH, PDLIM5, ERH, SGTA, RRP9, RBM25, GBE1, PSMA4, RCC2, ZPR1, SCYL1, CBR1, TSNAX, ADIRF, CUTA, EIF3C, CAP1, CCT8, ISOC1, SEPTIN11, UFD1, TLN1, MAT2B, EIF2B1, POFUT1, EXOSC2, SYNCRIP, CLTB, PCMT1, PSMA5, PSMG1, PCBP1, PITPNA, CCT5, PSMC6, GANAB, AP2B1, NUMA1, RPS20, IAH1, CAPG, SORD, CUL1, DNAJC8, PGD, TMSB4X, HSPA5, HEBP1, NSUN2, GPN1, PPP4R3A, ACOT9, CSTB, PSMA1, ARRB1, MCTS1, PAPSS2, RPS2, SUB1, SNU13, NARS1, VASP, RPL12, NRGN, CYFIP1, TCP1, PARK7, TIMM8B, KHSRP, TXNDC5, ALDOC, ADISSP, PYCR3, GSPT1, CLIP1, PTGR1, PSMD3, NHERF1, SNRPD1, SAMHD1, CARM1, SUMF2, UPP1, ZC3H15, RHEB, PSMG3, TXNRD1, UBE2M, FABP5, CCT3, EIF2S1, NONO, GET3, ANXA7, HP1BP3, UPF1, TIPRL, RPL28, BCAT2, ELAC2, NUDCD1, ASNS, NPM1, ATIC, SPTBN1, DCTD, MSN, UBA2, PTMS, ETFB, GDI1, RPL19, MYDGF, ATP6V1E1, RAN, ENO1, GOT2, PRPF31, SH3KBP1, HSPA1B, UGP2, CASP3, SNRPE, LGALS3BP, BZW2, ANXA2, CLIC4, HMGB1, DDAH1, HSP90B1, ATOX1, IPO4, TIMCC, LIMA1, OXSR1, CYRIB, CAPZA1, VBP1, DBN1, CUL5, FSCN1, CORO1B, MAT2A, CSE1L, NUDC, HYPK, CDC42, CHMP4B, FLNB, RAB5B, NQO2, PSMA6, SF3B2, ANP32A, UFM1, ACLY, RPS4X, VPS4B, RPP30, HNRNPL, TRAP1, HNRNPD, SRSF2, PFKL, ARL6IP4, AKR1B1, UBFD1, PRDX5, TSN, MAP1B, CAPZB, ALDH2, HSPD1, NOTCH2, RPL18A, DFFA, WDR1, SERPINB6, MDH1, ABCE1, PFKP, CAPNS1, LTA4H, DYNLL1, SSB, PSME3, PMPCA, PKM, BZW1, BANF1, COPB1, CFL1, PSMD4, EEF1B2, TMA7, COPS6, NASP, BLVRA, PSMB4, CAP2, HINT1, YWHAB, RWDD1, RPL9, AKR1A1, SEC24C, PFDN5, RPA1, MCM3, HMBS, GMDS, GPS1, RARS1, LARP1, COPZ1, ELOC, PYGB, ALYREF, CHMP3, KCTD12, PRDX6, PSMB1, VCP, GRPEL1, PSMB6, GLOD4, AHCY, AHCYL1, NACA, FAM114A1

Column: mmc6.xlsx-231-SC_YBX1-KD-Supplementary_Table_4_-_Summary_of_CETSA_MDA-MB-231_SU056_YB1_KD
Genes (759): TMPO, PURA, GART, GOT1, UBA6, HSPA8, SNX6, HMGA1, HNRNPD, GRB2, HSP90B1, DCTN2, PAICS, CCT3, SEPTIN9, CAPNS1, HNRNPM, NONO, IFI16, DDB1, CTTN, IPO9, BOLA2B, DDX5, ALDOA, RPL12, AASDHPPT, PSMC6, EIF3A, SCRN1, SARS1, RPL17, SHMT2, AKR1A1, PSPC1, IDE, SET, HARS1, PSAP, RPL13A, RPS18, BTF3L4, ARPC5L, YWHAZ, PSMC2, APEX1, PLIN3, FLII, ATP6V1A, ARHGDIB, RGS10, ARPC1B, RPS3, SOD2, ACAT1, EHD4, UBE2L3, PSMB5, ANXA3, CLTC, EDF1, EIF6, DRG1, NMT1, WARS1, ATIC, ABCF1, LGALS3BP, EIF4A1, ANXA11, TMSB4X, S100A6, AK2, SLC43A3, PSMA7, HMGB1, SLC4A1AP, MVP, UNC13D, HMGN4, RNH1, TFG, CALM3, CNPY2, MYH9, LDHB, PSMG1, TUBA1C, GARS1, CDK1, RPL24, SERBP1, IMPDH2, GLRX3, ATP5IF1, CFL1, UGP2, PPP2R1A, DHX15, TLN1, NUMA1, RPL23, CNP, PDLIM5, TUBB, PGK1, SWAP70, EEF1B2, ARRB1, NME1, CAPN2, HSP90AB1, TJP2, YBX1, GCN1, PPIA, RTN4, PSMC3, PEBP1, ILF3, PSMD14, KARS1, HSPA9, SSB, SFPQ, PXN, FAM50A, RPL35A, TOP2A, NQO2, VIM, PDIA3, VAT1, PARK7, FARSA, MCM2, UBE2M, USP14, ILK, GOT2, TPD52, TMOD3, HADH, ACTR2, EIF3B, NPEPPS, SCFD1, QARS1, PTRHD1, PFKL, RPS15, ERP29, PGAM1, RBBP4, FH, PABPC1, TXN, SERPINB1, CCDC124, ARPP19, RPS24, STAU1, VCL, PABPC4, RPL23A, RPSA, DSTN, HSPA4, USP5, GPI, CACYBP, CARS1, SRRM1, LARS1, CAND1, IGF2R, PRDX3, BCAP31, MYH10, CYCS, PFDN5, MEPCE, UBAP2L, PRPSAP2, S100A13, ADRM1, SRSF1, IPO4, HINT2, C1QBP, ACLY, KHDRBS1, ANXA5, RPS28, PSMC1, SF3A2, S100A4, LYAR, AIMP1, UAP1, PSMA5, TPM4, CCAR2, NAA10, TAF15, RPL15, NME2, S100A10, PSMD7, EEF1G, SF3B3, INPP1, CUTA, CAST, SNRPF, ARPC2, EIF3I, PNP, LIMA1, NUTF2, ALYREF, COPG2, IDH1, RPL21, LGALS3, CLPP, PSMD12, PDAP1, SRP68, CAP1, PLEC, PSME1, GRHPR, XRCC5, ANP32B, CCT2, COPB2, YWHAB, SH3KBP1, FSCN1, RPLP0, SUPT16H, EEA1, AP2B1, MYL6, FKBP4, CST3, YWHAG, MAGED2, PGM1, ANXA7, VARS1, LDHA, CLIC1, AARS1, HYOU1, TXNRD1, DYNC1H1, PDCD6IP, HSPA4L, SF3A1, DDX1, RTRAF, PSMB8, DPYSL2, SYNCRIP, H1-2, CSE1L, SERINC1, MCM7, ADSS2, RPS6, PSMD13, RPL37, DLST, CSTB, RPLP1, TUBA4A, PSME2, SEPTIN10, ANXA1, NAMPT, WDR1, EZR, PYGB, RAB7A, TCP1, DNAJC7, MYO6, SUB1, APLP2, TFRC, UPF1, METAP2, FLNA, EIF3M, GNPDA1, GDI2, HADHA, ADK, EIF3H, CD9, PCBP1, DHX9, SNRNP200, RPL18A, PSMD2, SBDS, AIFM1, PRMT1, RAN, RPL37A, AK1, OLA1, G6PD, ABCE1, COPZ1, FLNB, CD44, HNRNPDL, PSMA2, ANXA6, PCNP, OAT, GSTP1, SEC31A, EIF3F, PSAT1, SRRT, MRE11, TPR, HNRNPC, PDCD5, TAGLN2, KPNA2, NENF, TXLNA, BASP1, GMFB, NARS1, PFN1, NASP, CS, BTF3, PSMB4, MCM5, SNRNP70, NIBAN2, PRDX2, RTCB, KHSRP, ACTN1, EIF2S1, CRYZ, NPM1, PAFAH1B3, COPA, EIF3L, IGF2BP2, HSPA5, TKT, TRIM28, CTNNA1, CAPG, RPL22, FKBP3, RPL6, MARCKS, ANXA2, ILF2, SERPINB9, CSRP1, RSL1D1, SPR, GMDS, CPNE3, RPS2, XRCC6, BANF1, STMN1, RBBP7, INF2, PTBP1, CD74, NUCKS1, ATP5F1B, CCT6A, GLO1, LGALS1, RPS7, XPNPEP1, RPS16, PREP, RPS17, RPL10, DLD, DYNLL1, STRAP, ALDH2, RPL28, JPT1, CUL4B, RPS23, PFKP, SEC23A, PA2G4, EIF3G, GET3, ATL3, HMBS, POFUT1, PGM2, AHCY, TOP1, RAB35, ARPC5, CCT4, ZYX, TJAP1, NPLOC4, PITPNB, RPL27, RANGAP1, RACK1, RPL31, HMGN2, DDX6, GRPEL1, CNDP2, SF3B2, RPS14, SND1, RNF20, RAD23B, RPL11, TRIP10, NHERF1, CALU, SNRPD3, MDH2, PPA1, EIF4G1, TWF2, NAA15, ICAM1, C19orf33, PSMD3, CAP2, REXO2, H1-0, CANX, KIF5B, DNPH1, PCNA, SPTBN1, PSMD1, MTHFD1, FLNC, TARS1, PPP1CA, SPTAN1, DCPS, APP, CDC42, DYNC1I2, STK4, EPHA2, SLC1A5, TPI1, TALDO1, FUS, NUCB1, NUDC, PRRC2A, EIF5B, LSM3, FEN1, GAPDH, EFTUD2, FAU, EIF4B, HDGF, FMR1, DENR, XPO1, UBA1, RPS13, RARS1, NRDC, TGM2, API5, CALD1, HNRNPA2B1, RPL18, KPNB1, ARF4, DNAJC9, HSPE1, DLAT, YWHAH, RPS5, DCTN1, YWHAQ, NANS, EHD1, NSFL1C, RPL36, ADSL, PSMA3, SAE1, CMBL, DDX39B, EEF1D, SRM, HPRT1, PBK, ENO1, PRKCSH, MDH1, EIF5, EIF2S2, ALDH7A1, HGS, RPL35, PPIH, CTSD, GMPR, RUVBL1, HNRNPU, ARPC3, PARP1, RPL7A, RPS20, DNAJA2, PSMA6, RNPEP, EPB41L2, PRDX6, H1-4, DNM2, CAPRIN1, HDLBP, CBX1, MAPRE1, CAPN1, MCM3, MESD, ENO2, RPL32, CBX3, PRDX1, RPS8, MAP1B, PGLS, RPLP2, PPM1G, IPO7, ALDOC, PSMC5, HNRNPF, SH3GL1, ANXA4, RO60, RPL14, PSMD11, APEH, SNRPD1, HSP90AA1, ADH5, PPP4R1, LAP3, DDX21, COPG1, RPL30, DHPS, CCT7, RPS9, HSPA1B, P4HB, PSMD8, PTMA, RPL29, HUWE1, SNRPD2, PSMA4, GLUD1, LTA4H, SEPTIN2, TPM3, DEK, PSMB3, SERPINH1, RPS4X, MAT2B, ACTN4, ARCN1, PAK2, IARS1, CYRIB, NAP1L1, CDC37, PDHB, DKC1, PSMD6, DTD1, PTMS, FASN, TBCA, PSMB1, IQGAP1, ZPR1, HK1, RTN3, RPL7, CD2AP, SRP72, STIP1, ANP32E, COX19, RPS3A, GANAB, P4HA1, COPE, RPL5, PSMB6, SRRM2, GDI1, ERP44, SKP1, XPO5, RPL3, BUB3, OGDH, NUCLEOLIN, CUL1, PFDN2, RRBP1, PSMC4, ATP1B1, NT5E, HNRNPK, PRMT5, CCT8, EPRS1, CKAP5, SQSTM1, ARHGDIA, PSME3, DPP3, VMP1, PSMA1, PSMD5, PKM, PGD, AHNAK, BAG3, UBE2E3, SRP9, IPO5, TNPO1, ACADVL, EXOSC9, STAT1, MCM4, DIAPH1, HSPA1L, SFN, CHORDC1, UAP1L1, CCT5, RDX, SEPTIN7, LRPAP1, TOMM34, ACTR3, CNN3, CLIC4, ATP5F1A, DCTN4, PRMT3, SERPINB6, CAPZA1, PAFAH1B1, CAVIN1, CALR, ZNF185, KIF2A, LASP1, RPL10A, RPS19, S100A11, PDIA6, AKR1B1, PPIB, HNRNPR, COPB1, MAT2A, PTPN11, PDIA4, HNRNPAB, CALB2, RPL4, XRN2, EIF4A2, DBI, PRKDC, EGFR, ATP1A1, RUVBL2, TXNDC5, GLOD4, SMC1A, RAB5C, GSTO1, DNAJA1, LSM2, HSPD1, KPNA3, RPS15A, THBS1, ITGB1, RPL8, TMSB10, LRPPRC, ACOT7, VCP, PFDN6, RPL13, MAP4, LMNA, SF3A3, SEC23B, EEF2, SMS, CDV3, PRDX5, ALKBH5, CORO1C, TBCD, SF3B1, ACAT2, NCAPH, RPA1, ELOB, BPNT1, CRK, SOD1, PLS3, NOLC1, HSPH1, DNMT1, COTL1, MSN, NAP1L4, YWHAE, VPS35, BAG6, UBR4, DARS1
